Paper: PMC4344740
Source: Rummagene, which extracts columns of genes from supplementary tables. Genes are given as human symbols even where the study used another organism, and not in the table's order.

Column: 12967_2015_Article_393.nxml--Unnamed_1
Caption: caused by severe carotid stenosis (>90%) and isolated 6 reactive clones (Figure 1A, Table **2**)  Genes identified by SEREXBMP1LGALS9PPP1R15ARPA2SC65WD36
Genes (5): BMP1, LGALS9, P3H4, PPP1R15A, RPA2
